Paper: PMC10511506
Source: Rummagene, which extracts columns of genes from supplementary tables. Genes are given as human symbols even where the study used another organism, and not in the table's order.

Column: 41467_2023_41583_MOESM4_ESM.xlsx-Supplementary_Figure_2-Unnamed_0; 41467_2023_41583_MOESM4_ESM.xlsx-Supplementary_Figure_2-Unnamed_6
Caption: Source Data
Genes (23): CCL1, CCL17, CCL5, CCL8, CXCL1, CXCL10, CXCL11, CXCL12, CXCL9, IL10, IL13, IL17A, IL1RN, IL2, IL27, IL3, IL4, IL5, IL6, IL7, TIMP1, TNF, TREM1
